Paper: PMC9688037
Source: Rummagene, which extracts columns of genes from supplementary tables. Genes are given as human symbols even where the study used another organism, and not in the table's order.

Column: cancers-14-05599.nxml--Gene
Caption: upregulated genes in obese patients compared to non-obese patients was found as shown in (**Table 1**)  Immunomodulators highly expressed in normal breast tissue samples from obese patientsCCL2*** SAA1*** IL10IL6S100A8CXCL10S100A9*** IL6RFPR1ARG1VTCN1
Genes (8): VTCN1 FPR1 CXCL10 S100A9 S100A8 IL6 ARG1 CCL2
